Paper: PMC6656778
Source: Rummagene, which extracts columns of genes from supplementary tables. Genes are given as human symbols even where the study used another organism, and not in the table's order.

Column: 41467_2019_10936_MOESM4_ESM.xlsx-Sheet1-Unnamed_1
Caption: Supplementary Data 3
Genes (39): ADO, ANKRD65, ATG16L1, BOP1, C1orf141, CARD6, CARD9, CCDC116, CDHR4, ERAP2, FUT2, GSDMA, ICAM5, INPP5E, IRGM, LRRK2, MST1R, NKD1, NKX2-3, NOD2, NPIPB7, NPIPB9, NUPR1, P4HA2, PDLIM4, PDZRN4, PLCXD3, PMPCA, RBM6, RFT1, RNASET2, SLC22A5, SP140, SULT1A1, SULT1A2, TUFM, UBA7, ZNF300, ZNF365

Column: 41467_2019_10936_MOESM6_ESM.xlsx-Sheet1-Unnamed_1
Caption: CAD (artery), CD (intestine), LDL (liver), and T2D (pancreas). Among our results (Supplementary Data 2–**5**)  Supplementary Data 5
Genes (23): ARMS2, C1QTNF4, CAMK1D, CCDC169, CCDC180, CTSW, ESS2, FIBP, FTSJ3, HSD17B12, IGF2BP2, ITGB6, JAZF1, MTFR1L, MYL5, OXTR, SNX32, SYN2, TCF7L2, THOC5, TIMP4, WDR73, WFS1

Column: 41467_2019_10936_MOESM2_ESM.xlsx-Sheet1-Unnamed_1
Caption: Data from eQTLGen Consortium contain association summary statistics for **1**  Supplementary Data 1
Genes (1836): A3GALT2, AAMDC, AAR2, ABCA2, ABCA7, ABCB9, ABCC5, ABHD15, ABITRAM, ABO, ABRAXAS1, ABRAXAS2, ACAA2, ACAP1, ACKR1, ACP2, ACSL5, ACSL6, ACSM1, ACTA2, ACTG1, ACTN3, ACTN4, ACTR1A, ACTR2, ACTR5, ACVR1B, ACVR2A, ADAM10, ADAM15, ADAM17, ADAMTSL2, ADAR, ADARB1, ADCY3, ADCY7, ADCY9, ADGRG6, ADM, ADO, ADORA2A, ADORA2B, ADRB1, ADSS2, AFAP1, AFDN, AFF3, AGAP3, AGAP6, AGBL3, AGRP, AHCTF1, AHI1, AHSP, AIMP2, AK9, AKAP10, AKAP13, AKAP7, AKIP1, AKIRIN1, AKR1C2, AKT1, ALDH18A1, ALDH8A1, ALG12, ALKAL2, ALMS1, ALOX15, AMFR, AMT, ANAPC13, ANAPC16, ANGEL2, ANK1, ANKK1, ANKLE1, ANKRA2, ANKRD33B, ANKRD36, ANKRD55, ANKRD9, ANTKMT, ANXA11, ANXA2, ANXA6, AOPEP, AP1M1, AP1M2, AP2M1, AP5B1, APBB1IP, APBB3, APEH, APOBEC3C, APOBEC3H, APOBR, APOL2, APOLD1, ARC, ARF4, ARFGAP3, ARFGEF2, ARHGAP15, ARHGAP33, ARHGEF18, ARHGEF3, ARID1A, ARID5A, ARIH2, ARL10, ARL14EP, ARL3, ARL6IP4, ARL8A, ARLN, ARMH1, ARNT, ARPC3, ARRB2, AS3MT, ASAP1, ASCC2, ASCL2, ASIC1, ASPRV1, ASXL1, ATAD3C, ATAD5, ATF1, ATF4, ATG101, ATG4B, ATP13A1, ATP5F1A, ATP5MC1, ATP5MC2, ATP6V0D1, ATP6V1D, ATP8B3, ATP9B, ATPAF1, ATRAID, ATRIP, ATXN1, AUH, AUTS2, AVIL, AXIN2, B9D2, BAG2, BAG5, BAIAP2L2, BAK1, BANF1, BAX, BAZ2B, BBX, BCAR1, BCKDHA, BCKDK, BCL2A1, BCL2L11, BCL6, BCL7A, BDH1, BECN1, BEGAIN, BET1L, BICC1, BICD2, BID, BIN1, BIN2, BLK, BLMH, BLTP1, BLTP3A, BMAL1, BMP6, BNC2, BNIPL, BORCS7, BPI, BRCA1, BRD3, BRD3OS, BRD7, BRK1, BROX, BSCL2, BTN3A2, BYSL, BZW2, C10orf105, C10orf88, C11orf21, C11orf24, C12orf57, C16orf95, C17orf67, C19orf12, C19orf18, C1QTNF4, C1orf105, C1orf174, C22orf39, C2CD2L, C3AR1, C3orf38, C4BPA, C4orf36, C5orf34, CA8, CACFD1, CALCOCO1, CALCRL, CAMK2N1, CAMLG, CAMTA2, CANX, CAPN1, CAPN3, CARD11, CARD19, CARD9, CARS1, CASP10, CASZ1, CATSPER2, CATSPERB, CAVIN1, CBFA2T3, CBL, CBR3, CBS, CBX1, CBX6, CBX7, CCDC125, CCDC126, CCDC134, CCDC152, CCDC32, CCDC40, CCDC50, CCDC57, CCDC59, CCDC66, CCDC88A, CCDC88B, CCNA1, CCND3, CCNF, CCNL1, CCR1, CCR3, CCR6, CCT6A, CCZ1, CD14, CD164, CD1B, CD1E, CD2AP, CD2BP2, CD300LF, CD302, CD33, CD36, CD52, CD53, CD9, CDC16, CDC42, CDC42SE2, CDC7, CDH1, CDH23, CDIN1, CDK10, CDK11B, CDK2AP1, CDK5R1, CDK6, CDK9, CDKN2B, CDS2, CEACAM19, CEBPA, CELSR3, CENPP, CENPV, CEP170, CEP192, CEP57, CEP63, CEP68, CEP70, CEP89, CEP95, CERS2, CERS5, CETN3, CETP, CFAP119, CFAP58, CFL1, CFLAR, CGGBP1, CHAF1A, CHCHD3, CHD6, CHD7, CHKB, CHMP1A, CHRAC1, CHRNB1, CIAO3, CIB2, CIMAP1B, CISD1, CISD2, CITED2, CKB, CKM, CLBA1, CLCF1, CLEC12A, CLEC2D, CLIC4, CLK4, CLN3, CLNS1A, CLP1, CLSTN1, CMC1, CMKLR1, CMTM1, CMTM3, CNIH1, CNIH4, CNN2, CNOT6, CNOT9, CNPY2, CNPY3, CNTROB, COL4A1, COL6A2, COLGALT2, COLQ, COP1, COPA, COPG1, COPZ2, COQ8A, CORO1C, CORO6, COX14, COX6B1, CPAMD8, CPEB4, CPNE1, CPNE8, CPT1B, CPTP, CREB3L4, CREB5, CREBRF, CRELD2, CRIM1, CRIPT, CRLF3, CROCC, CRY2, CSE1L, CSK, CSNK1G1, CSTB, CTNNB1, CTSK, CTSW, CTSZ, CUL5, CWC25, CWF19L1, CXCR1, CXCR2, CXXC1, CYB5A, CYB5B, CYB5R5, CYP27A1, CYP2D6, CYP2D7, CYP4V2, CYTH2, CYTL1, D2HGDH, DAGLB, DALRD3, DAP, DAP3, DAPP1, DARS2, DBNDD1, DCAF12, DCBLD2, DCTN6, DDB2, DDHD2, DDX17, DDX23, DDX28, DDX31, DDX5, DDX56, DEF6, DEGS1, DENND1B, DENND6B, DET1, DGAT1, DGAT2, DGKQ, DHFR, DHRS11, DHX58, DIABLO, DIDO1, DIMT1, DIP2B, DIPK1A, DIRAS1, DISP1, DLG5, DMPK, DMWD, DMXL2, DNA2, DNAJA3, DNAJB12, DNAJC3, DNASE1, DNASE1L3, DNASE2, DNMT1, DNMT3A, DNPH1, DNTTIP1, DOCK10, DOCK3, DOCK7, DOCK8, DPAGT1, DPEP2, DPEP3, DPF2, DPP8, DR1, DRAM2, DRAP1, DRC4, DSE, DSTN, DSTYK, DTYMK, DUS2, DUS3L, DUSP14, DYNC1I2, DYNLL2, DYSF, EBPL, ECM1, EDN3, EED, EEF1A2, EEF1AKMT3, EEF1D, EEIG1, EFHD2, EGF, EID1, EIF2AK1, EIF2B1, EIF2S2, EIF3C, EIF3CL, EIF3K, EIF4E3, EIF5, EIF6, ELL, ELOA, ELOVL7, ELP6, EML3, ENDOD1, ENO1, ENTPD2, ENTR1, ENY2, EOMES, EP300, EPB41L2, EPHA4, EPHB4, EPHX2, EPRS1, ERAL1, ERAP2, ERBB2, ERBB3, ERCC1, ERCC2, ERCC3, ERCC8, ERGIC2, ERP27, ERP29, ESM1, ESYT2, ETHE1, ETS1, ETV5, ETV7, EVPL, EXD3, EXOC3, EXOSC1, EXOSC9, EXT1, F2R, FAAH, FAAP20, FAAP24, FADS1, FADS2, FAM110A, FAM120AOS, FAM120B, FAM167A, FAM170B, FAM177B, FAM184B, FAM185A, FAM193B, FAM216A, FAM234A, FAM234B, FAM43A, FAM53A, FAM53C, FAM76B, FANCD2, FANK1, FARP1, FARP2, FARSA, FASN, FAXDC2, FBH1, FBXL15, FBXL20, FBXL5, FBXO34, FCER1G, FCGR2A, FCGR2B, FCGR2C, FCGRT, FCHO1, FCHO2, FDFT1, FERMT3, FES, FHIP1A, FHIP2A, FIBP, FIG4, FIGNL1, FKBP11, FLT3, FLVCR2, FNBP4, FNDC3B, FOXN2, FOXO1, FOXO3B, FOXP4, FRAT2, FSAF1, FTSJ3, FUCA1, FUT8, FXYD5, FZD2, GAA, GADD45B, GAL3ST4, GALNT2, GALNT4, GALNT9, GART, GAS7, GATAD2A, GBA2, GCAT, GCC2, GCN1, GCNT2, GDPD3, GET1, GGA3, GGACT, GGNBP2, GGT7, GID4, GIGYF1, GIN1, GIT1, GJA4, GK5, GLB1L, GLIS3, GLP1R, GLS, GLS2, GLT8D1, GLYCTK, GMDS, GNAI3, GNGT2, GNS, GOLM1, GOLPH3, GOLPH3L, GOT2, GP6, GPATCH4, GPBAR1, GPER1, GPN3, GPR146, GPR160, GPR25, GPR27, GPX4, GRAMD1A, GRAP, GRIN3B, GRINA, GRM2, GSDMA, GSDMB, GSE1, GSTM1, GSTM5, GTF2B, GTF2I, GTF3A, GYPA, GYPE, GZMK, H1-0, H2BC12, H2BC5, H3C6, H4C5, H4C8, H6PD, HABP4, HADH, HAGHL, HAT1, HAUS8, HAVCR1, HBS1L, HCAR1, HDDC3, HEATR4, HES4, HEXIM2, HGD, HGH1, HHEX, HIF1AN, HINFP, HIP1, HIVEP3, HKDC1, HLA-DPA1, HM13, HMBS, HMG20A, HMG20B, HMGCR, HMGN1, HMGN2, HMGXB3, HMGXB4, HNRNPH1, HOMEZ, HORMAD1, HOXA1, HOXA2, HOXA3, HOXA5, HOXA9, HOXB2, HOXC4, HP, HSD17B11, HSD17B12, HSD17B13, HSF2, HSPA4, HYAL3, HYLS1, ICA1L, ICAM2, ICAM3, ICAM5, ICOSLG, IDNK, IER5, IFI35, IFIH1, IFITM1, IFITM2, IFITM3, IFNGR2, IFT172, IFT46, IGHMBP2, IKZF3, IL12RB1, IL12RB2, IL18R1, IL18RAP, IL1R1, IL1R2, IL23R, IL2RB, IL32, IL33R, IL4R, IL6ST, ILF3, ILRUN, IMMP2L, IMP3, IMP4, IMPA1, INAVA, ING5, INHBB, INKA1, INO80E, INPP5B, INPP5E, INTS10, INTS14, IQCN, IQGAP1, IQGAP2, IRAK3, IRF5, IRX3, ISCA1, ISCA2, ISG15, ITGA4, ITGAD, ITGAL, ITGAX, ITIH3, ITIH4, ITM2B, ITPKA, ITPKC, ITPR3, ITPRIPL1, ITSN1, JAK2, JARID2, JAZF1, JKAMP, JMJD4, JMJD8, JMY, JOSD1, KANK2, KANSL3, KBTBD2, KCNB1, KCNK7, KCNN4, KCTD11, KCTD13, KCTD2, KDELR2, KIAA0319, KIAA0319L, KIAA2013, KIF1B, KIZ, KLC1, KLC3, KLF9, KLHDC7B, KLHL24, KLHL27, KLHL42, KLHL5, KLHL9, KLRC1, KLRG1, KMT5A, KNOP1, KREMEN1, KRR1, KRT23, KRTCAP3, KSR1, KYAT3, LACTB, LAMC1, LAMP1, LAPTM5, LARP1, LARP4B, LCA5L, LCAT, LDB1, LDLRAP1, LEPR, LEPROT, LGALS9B, LGALS9C, LHFPL2, LILRA3, LILRA5, LIMA1, LIN7A, LIPA, LIPC, LMAN2, LMAN2L, LMF2, LMLN, LMNA, LMO4, LMOD1, LNPEP, LONP1, LOXL2, LPAR1, LPAR2, LPAR6, LPL, LRATD2, LRCH4, LRGUK, LRP3, LRRC37A2, LRRC43, LRRC45, LRRC47, LRRFIP2, LRRK1, LRRK2, LSM4, LSP1, LSR, LSS, LTB4R, LTBP3, LTBP4, LTBR, LUZP1, LYN, LYRM7, LYSMD1, LYZ, M6PR, MACF1, MAD1L1, MADD, MAF1, MAFB, MAMDC4, MAN1B1, MAN1C1, MAN2A2, MAN2C1, MAP1LC3A, MAP2K1, MAP2K2, MAP2K5, MAP3K11, MAP3K5, MAP4, MAPK3, MAPK7, MAPKAPK3, MARCHF2, MARK3, MARK4, MARS2, MAST2, MAST3, MAU2, MAX, MC1R, MCL1, MCM3AP, MCM4, MCM6, MCUB, MDM4, MEAF6, MED1, MED16, MED19, MED24, MED8, MEGF9, MEIS1, MEPCE, METRN, METRNL, METTL13, METTL22, METTL26, METTL8, METTL9, MFAP3L, MFN1, MFSD1, MGAT1, MGAT3, MGMT, MIB1, MIF4GD, MINDY2, MINK1, MLC1, MLEC, MLST8, MLXIP, MMAB, MMEL1, MMP25, MMRN1, MORC2, MOSPD3, MOV10, MPHOSPH9, MPI, MPL, MPND, MPO, MRM2, MRPL21, MRPL40, MRPS31, MRPS6, MS4A2, MS4A4A, MS4A6A, MSH6, MSL1, MSRA, MSRB2, MST1, MTCH2, MTF2, MTHFD2L, MTHFS, MTNAP1, MTOR, MTR, MTX1, MUS81, MUTYH, MVP, MYBPC3, MYO16, MYO18A, MYO19, MYO1C, MYO1D, MYO9A, MYRF, N4BP1, N4BP2L2, NAA25, NAA35, NAAA, NAALAD2, NAALADL1, NACC2, NADK2, NAGA, NAGLU, NANOS1, NARS2, NASP, NBEA, NBEAL2, NBR1, NCAPH2, NCF1, NCKAP1L, NCLN, NCOR1, NCSTN, NDFIP1, NDOR1, NDUFA13, NDUFA2, NDUFAF1, NDUFAF2, NDUFAF3, NDUFS5, NECAP1, NECTIN2, NEDD4L, NEGR1, NEIL2, NEK1, NEK6, NELFB, NELFCD, NEMP1, NEMP2, NENF, NEURL4, NFATC1, NFATC3, NFE2, NFE2L1, NFE2L2, NFKBIA, NHERF4, NIBAN3, NICN1, NIPAL3, NKX3-1, NLRC5, NMB, NMT1, NOA1, NOD2, NOP10, NOP58, NOS3, NOSIP, NOXA1, NPAT, NPC2, NPDC1, NPEPPS, NPIPB3, NPIPB7, NPL, NPM2, NPM3, NR1D1, NR1H3, NRBP1, NSF, NSMAF, NSUN4, NT5C2, NT5C3B, NT5DC2, NT5DC4, NTAN1, NTN5, NTPCR, NUBP2, NUCKS1, NUCLEOLIN, NUFIP2, NUP160, NUP35, NUP62, NUP88, OASL, OCIAD1, ODAD4, OGFRL1, OLIG1, OLIG2, OMA1, OPRL1, OR10AD1, OR2W3, ORMDL3, OSER1, OXER1, P2RY13, P4HA2, P4HTM, PABPC4, PACC1, PADI6, PAFAH1B1, PANX1, PAQR6, PARK7, PARP10, PAX8, PCCB, PCDH8, PCED1A, PCGF3, PCNT, PCSK7, PCTP, PDCD1, PDE6D, PDHB, PDIA4, PDIA5, PDPK1, PDSS1, PEAK1, PEG10, PELI3, PEPD, PER3, PEX6, PFAS, PFKM, PGAP3, PHC2, PHETA2, PHF19, PHLPP2, PI4K2B, PIGC, PIGH, PIGL, PIGO, PIGV, PIGZ, PIK3C2A, PIK3CA, PIK3R1, PIK3R3, PILRA, PILRB, PIM3, PISD, PITPNB, PKD2L1, PKIA, PKN3, PLA2G4B, PLAGL1, PLCB2, PLCD1, PLCL1, PLCL2, PLD4, PLEC, PLEK, PLEKHA1, PLEKHA3, PLEKHA5, PLEKHM1, PLOD1, PLPP1, PLPP3, PM20D1, PNKD, PNO1, PNP, POLA2, POLD2, POLDIP2, POLG2, POLR2E, POLR3E, POM121C, POMC, POP5, POR, POU6F1, PPARG, PPIA, PPL, PPM1G, PPM1M, PPP1CB, PPP1R16A, PPP2R3A, PPP2R3C, PPP2R5A, PPP4C, PRDX1, PRDX2, PRDX3, PRDX5, PRIM1, PRKAR1B, PRKCB, PRKCQ, PRKD2, PRMT5, PRMT6, PRMT7, PROCA1, PROSER2, PROZ, PRPF31, PRPSAP2, PRR13, PRR14, PRR33, PRRG4, PRRT3, PRTN3, PRXL2B, PSMA4, PSMB3, PSMB4, PSMB5, PSMC3, PSMD13, PSMD3, PSMD4, PSMD5, PSPH, PSRC1, PSTPIP1, PTK2B, PTK6, PTPMT1, PTPN12, PTPN22, PTPRJ, PUSL1, PVALB, PXK, PXYLP1, PZP, QPRT, QRICH1, R3HDM4, RAB11FIP2, RAB11FIP4, RAB11FIP5, RAB15, RAB18, RAB23, RABEP1, RAC1, RAD23A, RALB, RALBP1, RALGDS, RALGPS1, RAMAC, RANBP2, RAP1A, RAP1GAP2, RAPGEF2, RASD1, RASSF6, RAVER2, RB1, RBBP6, RBL2, RBM43, RBM48, RBM6, RBP7, RBPMS2, RCCD1, RCOR1, REEP5, REL, RERE, RETSAT, RFC1, RFT1, RGL4, RGPD8, RHD, RHOC, RHOU, RIC8A, RILPL1, RILPL2, RIMOC1, RIN1, RIOK2, RIPK1, RIPOR2, RITA1, RMC1, RMDN1, RMDN3, RMI1, RMND1, RMP64, RNASEH2C, RNASET2, RNF112, RNF166, RNF19A, RNF214, RNF40, RNFT1, RNFT2, RNPS1, ROGDI, RPAP1, RPL10A, RPL12, RPLP1, RPN1, RPRD2, RPS16, RPS26, RPS6KA1, RPS6KA2, RREB1, RRM1, RRN3, RRP12, RRP15, RRP1B, RSBN1L, RSF1, RSRP1, RUVBL2, RWDD2A, S100A10, S100A11, S100A12, S100B, S1PR2, S1PR3, S1PR5, SAE1, SANBR, SAPCD2, SAR1B, SATB1, SBK1, SBNO1, SC5D, SCAF8, SCAMP2, SCD5, SCFD1, SCGB1C1, SCGB3A1, SCIN, SCMH1, SCO2, SCRN2, SDCCAG8, SDF4, SDHAF3, SDR42E1, SEC14L5, SEC16A, SECISBP2, SELL, SENP6, SERINC1, SERPINB2, SERPINC1, SERPINE2, SERPING1, SESN1, SETD9, SETDB1, SF3A3, SF3B1, SFRP1, SGCE, SGF29, SH2B3, SH3RF1, SH3YL1, SHC1, SHPRH, SHROOM1, SIDT2, SIGLEC14, SIK1, SIPA1, SIRAL1, SIRPA, SIRT1, SIRT3, SIX5, SKAP2, SLAIN2, SLBP, SLC11A1, SLC11A2, SLC12A2, SLC12A3, SLC12A7, SLC12A9, SLC13A4, SLC16A3, SLC16A6, SLC17A3, SLC17A9, SLC20A2, SLC22A31, SLC22A4, SLC22A5, SLC23A3, SLC24A3, SLC25A12, SLC25A16, SLC25A24, SLC25A3, SLC25A34, SLC25A37, SLC26A6, SLC27A2, SLC27A5, SLC29A3, SLC2A3, SLC30A1, SLC31A2, SLC33A2, SLC35B4, SLC35D1, SLC35D2, SLC35G5, SLC38A11, SLC39A3, SLC39A9, SLC40A1, SLC41A1, SLC43A3, SLC44A2, SLC45A4, SLC4A1AP, SLC4A2, SLC5A3, SLC5A6, SLC60A2, SLC66A2, SLC68A1, SLC7A6, SLC7A6OS, SLK, SLX4IP, SMAD1, SMAD3, SMAD4, SMAD7, SMARCA4, SMARCAD1, SMARCD2, SMDT1, SMG5, SMIM19, SMOX, SMPD2, SNAI3, SNCA, SNIP1, SNRPC, SNUPN, SNX1, SNX19, SNX32, SNX33, SOAT1, SOCS2, SOWAHC, SOX12, SP1, SP4, SPAG7, SPATA13, SPATA2L, SPCS1, SPCS2, SPDYE2, SPDYE3, SPHK1, SPHK2, SPIRE2, SPNS1, SPPL2A, SPRED2, SPRTN, SPSB2, SPTSSA, SQSTM1, SREBF1, SRGN, SRP54, SRPK1, SRSF10, SSH1, SSH2, SSH3, ST3GAL6, ST6GALNAC4, ST7L, STAMBP, STAP2, STARD3NL, STAT2, STAT5A, STAT6, STK32B, STMN3, STMP1, STN1, STOM, STON2, STRADA, STRN, STX4, STX7, STXBP1, STXBP4, SULF2, SULT1A2, SUN2, SUOX, SUPT3H, SUPT5H, SUPV3L1, SUSD1, SWAP70, SYCP2L, SYK, SYNGR1, SYTL1, SYTL2, TACC3, TADA2A, TAF1A, TAF1D, TAF9, TAGAP, TAGLN, TAGLN2, TAL1, TANK, TAS2R14, TAS2R20, TAS2R5, TAS2R60, TBC1D14, TBC1D8, TBCA, TBCE, TBX6, TC2N, TCF7L2, TCIRG1, TEAD2, TECPR2, TEF, TEFM, TENT4B, TENT5C, TEPSIN, TESC, TESK2, TESPA1, TEX264, TEX30, TFDP2, TFR2, THAP4, THBS3, THEM4, THUMPD1, TIA1, TIGD5, TIMM10, TIMM22, TIMM29, TIPIN, TK2, TLR4, TLR5, TM9SF2, TMBIM1, TMBIM4, TMCC2, TMED4, TMED5, TMED8, TMEM116, TMEM120A, TMEM127, TMEM170B, TMEM177, TMEM245, TMEM250, TMEM258, TMEM263, TMEM38A, TMEM50A, TMEM50B, TMEM60, TMEM62, TMEM91, TMEM98, TMOD1, TMT1A, TMTC4, TMUB1, TMUB2, TMX2, TNFAIP8, TNFRSF10B, TNFRSF10C, TNFRSF14, TNFRSF1A, TNFSF12, TNFSF13, TNFSF13B, TNNC2, TNNI2, TNPO3, TOB2, TOM1L2, TP53I11, TP53INP1, TP53INP2, TP53RK, TPBG, TPCN2, TPD52, TPD52L2, TPM1, TPMT, TPSD1, TRADD, TRAF3IP2, TRAK1, TRAM1, TRAM2, TRAPPC14, TRAPPC2L, TRERF1, TRIB2, TRIM13, TRIM16, TRIM24, TRIM33, TRIM37, TRIM38, TRIM58, TRIM64B, TRIM66, TRIM73, TRIM8, TRIP11, TRIP4, TRIP6, TRMO, TRMT61A, TRPC6, TRPS1, TRRAP, TSEN2, TSFM, TSLIG3C, TSPAN3, TSPAN31, TSPYL5, TST, TTC19, TTC28, TTC34, TTLL4, TUBA1C, TUFM, TVP23B, TXN, TXNDC15, TYK2, TYMP, TYW1B, U2AF1, U2AF1L4, UAP1L1, UBA7, UBAP2L, UBC, UBE2F, UBE2L3, UBE2O, UBE4B, UBR5, UBXN2A, UBXN6, UCP3, UFSP1, UGT2B11, UGT8, UIMC1, ULK3, ULK4, UNC119B, UPF3A, UPP1, UQCC1, UQCC6, USP1, USP14, USP3, USP34, USP35, USP36, USP49, UTP25, VAMP8, VAT1, VCAN, VCF1, VDR, VIL1, VKORC1, VKORC1L1, VLDLR, VMP1, VPREB1, VPS26C, VPS33B, VSIG10, WAC, WARS1, WARS2, WASHC3, WDR19, WDR24, WDR55, WDR6, WDR70, WDR82, WDR97, WFIKKN1, WNT11, WSB1, WWC1, XBP1, XKR6, XPNPEP3, XRN1, XRRA1, YEATS2, YEATS4, YIF1B, YJEFN3, YPEL3, YRDC, YWHAB, ZBTB14, ZBTB25, ZBTB38, ZBTB42, ZBTB43, ZC2HC1A, ZC3H4, ZDHHC1, ZDHHC14, ZDHHC17, ZDHHC18, ZDHHC5, ZDHHC6, ZFAND2A, ZFP36L1, ZFP64, ZFP90, ZFTRAF1, ZFYVE26, ZGPAT, ZMAT2, ZMIZ2, ZMYM6, ZNF132, ZNF142, ZNF146, ZNF195, ZNF213, ZNF217, ZNF276, ZNF282, ZNF319, ZNF354A, ZNF362, ZNF425, ZNF485, ZNF490, ZNF500, ZNF502, ZNF532, ZNF568, ZNF575, ZNF589, ZNF606, ZNF638, ZNF664, ZNF668, ZNF683, ZNF76, ZNF786, ZNF79, ZNF800, ZNF823, ZNF830, ZNF91, ZNFX1, ZNHIT3, ZPR1, ZSCAN25, ZSWIM7, ZW10, ZWINT, ZYX

Column: 41467_2019_10936_MOESM3_ESM.xlsx-Sheet1-Unnamed_1
Caption: which the key tissue is well known: CAD (artery), CD (intestine), LDL (liver), and T**2**  Supplementary Data 2
Genes (27): ADAMTS7, ARL3, BCAR1, CARF, CDKN2A, CELSR2, FAM117B, FES, GGCX, HHIPL2, ICA1L, INPP5B, KCNK5, LIPA, MRAS, NBEAL1, PCSK9, PHACTR1, PSRC1, SEMA5A, SLC22A1, SLC22A3, SORT1, SURF1, TGFB1, THOC5, WTAP

Column: 41467_2019_10936_MOESM5_ESM.xlsx-Sheet1-Unnamed_1
Caption: liver pointed to SORT1 as strong candidate gene (Supplementary Fig. 12 and Supplementary Data **4**)  Supplementary Data 4
Genes (198): ABCA5, ABCG5, ABCG8, ABHD3, ABO, ACOT2, ACY3, ADCK1, AGAP4, AKR7A2, AKR7A3, ALDH1B1, ALDH3B2, AMIGO1, ANKDD1B, APOB, ARMC10, ATAD3C, ATG12, ATP13A1, ATP13A4, ATXN7L2, BCAM, BCL2L13, BDH2, BTRC, BUD31, C11orf52, C6orf52, C7orf25, CALML6, CARNS1, CASP7, CCDC3, CD6, CD80, CEACAM19, CELSR2, CERS1, CES1, CETP, CFAP276, CFAP70, CHGA, CHKB, CKMT1A, CLEC1A, CLN5, CLN6, CLU, COLQ, COMMD9, CST6, CXCR4, D2HGDH, DCSTAMP, DHODH, DHX34, DIP2A, DNA2, DNAH11, DNAJC9, DOCK7, DPY19L1, DRC4, DYNC2LI1, EEPD1, ENGASE, EPHX2, EXTL1, FAAP24, FADS1, FADS2, FADS3, FARP1, FGFR4, FUT2, GCNT4, GDF7, GEMIN7, GINS3, GSTM4, GSTP1, GTF2H2C, GTF2IRD2, HAVCR1, HIVEP3, HP, HPR, HSD3B7, IFI27L1, INHA, IVL, JAKMIP3, KLC2, KLF12, KLKB1, KMO, KRT38, LGALS4, LNX1, LPIN3, LRRC39, LRRFIP2, LRRK1, LYN, MAPRE2, MAU2, MCF2L2, MFF, MFN1, MYBPHL, MYL6B, NT5DC1, NTN5, NTPCR, NUDCD3, NUDT12, OAF, OCLN, OPN3, OPN4, OR1J2, OR2W3, OSBPL3, OTX1, PABPC1L, PARP10, PCDHGB6, PCSK9, PFKFB4, PGAP4, PIK3C3, PKD1L3, PLEC, POC5, POLD2, POLK, POMZP3, PSRC1, PTPRCAP, PVR, QSOX1, RASSF5, RDH5, RHCE, RHD, RIPK3, RNF122, RPS20, S100A13, SCIN, SEC23B, SEMA4B, SHF, SHMT1, SLC22A1, SLC22A3, SLC27A2, SLC41A3, SLC44A2, SLC4A1AP, SLC6A17, SMN2, SOBP, SORT1, SPARC, SPATC1, SPIRE2, SPPL3, ST3GAL4, SYPL2, TAS2R20, TAS2R43, TAS2R5, TBKBP1, THNSL1, TIMM29, TMEFF2, TMEM14C, TMEM176A, TRIM58, TXNL4B, TYMP, UGT1A6, VIPR2, WTAP, ZNF100, ZNF107, ZNF343, ZNF417, ZNF492, ZNF586, ZNF589, ZNF600, ZNF736, ZNF860, ZNF93
